Source: Rummagene, which extracts columns of genes from supplementary tables. Genes are given as human symbols even where the study used another organism, and not in the table's order.

Genes (511): ABCA1, ABCC1, ABCC3, ABHD11, ABL1, ACACA, ACE, ACHE, ACVR1, ADA, ADAM10, ADH1A, ADH7, ADK, ADORA1, ADORA2A, ADORA2B, ADORA3, ADRA1A, ADRA2A, ADRB1, ADRB2, AGT, AHR, AKR1B1, AKR1C1, AKR1C3, AKT1, ALDH2, ALK, ALOX5, ALOX5AP, ANAPC1, ANPEP, AR, ARF1, ARHGEF1, ATM, ATP1A3, ATR, AURKA, AURKB, AVPR1A, AVPR2, AXL, BACE1, BAZ2B, BCL2, BCL2L1, BCL6, BDKRB1, BIRC5, BLM, BRAF, BRD4, BRD7, BRD9, BRPF1, BTK, CA1, CA2, CA7, CALM1, CAMKK2, CAPN1, CARM1, CASP1, CASP3, CASR, CCL2, CCR1, CCR2, CCR5, CDA, CDC42, CDC7, CDK1, CDK12, CDK2, CDK4, CDK6, CDK7, CDK8, CDK9, CECR2, CENPE, CERK, CERS1, CETP, CFTR, CHEK1, CHEK2, CHRM1, CHRNA3, CHRNA7, CLCN2, CLK1, CNR1, CNR2, COMT, COX10, CPA1, CREBBP, CSF1R, CSNK1A1, CSNK1E, CSNK2A1, CTSB, CTSK, CTSL, CTSS, CX3CR1, CXCR1, CXCR2, CXCR3, CXCR4, CYP17A1, CYP19A1, CYP1A2, CYP26A1, CYP2C9, CYP2D6, CYP51A1, CYSLTR1, DDC, DDR1, DDX5, DGAT1, DHFR, DHODH, DKK1, DNMT1, DOT1L, DPP4, DPYD, DRD1, DRD2, DRD3, DRD4, DYRK1A, DYRK1B, EDNRA, EGFR, EHMT2, EIF2AK3, ELANE, EP300, EPAS1, ERBB2, ERN1, ESR1, ESR2, EWSR1, EZH1, EZH2, F10, F7, FAAH, FAS, FCGR1A, FDPS, FFAR1, FFAR2, FGF2, FGFR1, FGFR3, FGFR4, FLT1, FLT3, FLT4, GAA, GABRA1, GALK1, GAPDH, GBF1, GCK, GH1, GLS, GNRHR, GPR119, GPR183, GPX4, GRIN2A, GRM1, GRM2, GRM3, GRM5, GSK3A, GSK3B, GSS, GSTP1, GUCY1A2, H2AX, HAT1, HCAR2, HCK, HCRTR1, HDAC1, HDAC2, HDAC6, HDAC8, HDAC9, HHAT, HIF1A, HK1, HK2, HMGCR, HPD, HPGD, HPRT1, HRH1, HSF1, HSP90AB1, HSPA2, HTR1A, HTR1B, HTR1D, HTR2A, HTR2C, HTR3A, HTR4, ICAM1, IDH1, IDH2, IDO1, IKBKB, IKBKE, IMPDH1, INPP5D, INPPL1, IRAK1, ITK, JAK1, JAK2, JAK3, JARID2, KCNH2, KCNJ8, KCNQ1, KCNT1, KDM1A, KDM2A, KDM4A, KDM4B, KDM4E, KDM5A, KDM6A, KDM6B, KDR, KEAP1, KIF11, KIT, KRAS, L3MBTL3, LAP3, LCK, LDHA, LIMK1, LPAR1, LRRK2, LTA4H, LYN, MAOA, MAOB, MAP1LC3A, MAP2K1, MAP2K5, MAP3K12, MAP3K5, MAP3K7, MAP3K8, MAP4K4, MAPK1, MAPK11, MAPK14, MAPK7, MAPK8, MAPKAPK2, MCL1, MDM2, MDM4, MELK, MERTK, MET, METAP1, METAP2, MGLL, MGMT, MITF, MKNK1, MMP1, MMP12, MMP13, MMP2, MPL, MT-CO1, MT-CO2, MTNR1A, MTNR1B, MTOR, MYC, MYD88, MYH2, MYH7, MYLK, NAE1, NAMPT, NDUFAF1, NFE2L3, NFKB1, NISCH, NOS2, NOS3, NOTCH1, NOX1, NR1D1, NR1I2, NR1I3, NR3C1, NR3C2, NR5A1, NSMAF, NTRK1, NTRK2, NUDT1, ODC1, OPRD1, OPRL1, OPRM1, P2RX3, P2RX7, P2RY12, PADI1, PADI4, PAK1, PAK4, PARP1, PBK, PCK1, PDE10A, PDE2A, PDE3A, PDE4A, PDE5A, PDGFRA, PDGFRB, PDK2, PDPK1, PFKFB2, PFKFB3, PGGT1B, PGR, PI4KB, PIK3C3, PIK3CA, PIK3CB, PIK3CD, PIK3CG, PIKFYVE, PIM1, PIM3, PKM, PLA2G5, PLAU, PLCG1, PLK1, PLK4, PNP, POLB, POLR2A, PORCN, PPARA, PPARD, PPARG, PPM1D, PPP2CA, PRDX1, PRKAA1, PRKCA, PRKCB, PRKDC, PRMT3, PRMT5, PRMT6, PSMD1, PTGDR, PTGDR2, PTGER2, PTGES, PTGS1, PTGS2, PTK2, PTK6, PTP4A1, PTPN11, PYGL, RAC1, RALA, RARA, RARB, RARG, RASAL1, REN, RET, RIPK1, RIPK2, RIPK3, ROCK1, ROCK2, RORB, RORC, RPL3, RPS6KA1, RPS6KB1, RPS6KB2, RRM1, RRM2, RXRA, S100A9, S1PR1, SCD, SCN10A, SCN2A, SCN5A, SCN9A, SCNN1D, SERPINE1, SETD7, SGK1, SHH, SIGMAR1, SIRT1, SIRT2, SLC12A2, SLC16A1, SLC16A7, SLC18A2, SLC2A1, SLC6A1, SLC6A3, SLC6A4, SLC6A9, SLC7A5, SMARCA2, SMO, SMYD2, SMYD3, SPHK1, SPHK2, SRC, SSTR1, SSTR4, STAT3, STK16, SUCNR1, SYK, TACR1, TACR2, TBXA2R, TCF4, TDO2, TEK, TERT, TGFBR1, TLR4, TLR7, TLR8, TNF, TNFRSF10B, TNFRSF1A, TNFSF10, TNIK, TNK2, TNKS, TOP1, TOP2A, TOP2B, TP53, TPH2, TPO, TPSAB1, TRHR, TRIO, TRPV1, TRPV4, TTK, TUBB, TXNRD1, TYK2, TYMS, TYRO3, UBA1, UCHL5, UGCG, ULK1, USP1, USP10, USP2, VCP, VDAC2, VDR, VKORC1, WEE1, WNK1, WNT1, WNT5A, XDH, XIAP, XPO1, XRCC1, YES1
Column: 41467_2023_39374_MOESM13_ESM.xlsx-hct116-Gene_Symbol
Caption: investigational drugs in a library termed the NCATS Mechanism Interrogation Plate (MIPE) 5.026 in HCT**1**  Supplementary Dataset 1

Genes (2000): AAAS, AARS1, AARS2, AASS, ABCB7, ABCE1, ABCF1, ABCF2, ABHD10, ABHD11, ABLIM1, ABT1, ABTB3, ACAD11, ACAT1, ACAT2, ACIN1, ACLY, ACO2, ACOT13, ACOT7, ACOT8, ACOT9, ACP1, ACTBL2, ACTL6A, ACTN1, ACTN4, ACTR1A, ACTR2, ACTR3, ACTR6, ADAR, ADD1, ADD2, ADH5, ADISSP, ADK, ADNP, ADNP2, ADPGK, AFF4, AGK, AGO2, AGPS, AGTPBP1, AHCTF1, AHCY, AHNAK, AHSA1, AIDA, AIFM1, AIMP2, AIP, AKAP17A, AKAP8, AKNA, AKR1B1, ALB, ALDH18A1, ALDH1B1, ALDH2, ALDH3A2, ALDH7A1, ALDH9A1, ALDOA, ALDOC, ALKBH3, ALKBH5, ALMS1, ALYREF, AMDHD2, AMOT, AMOTL1, AMOTL2, AMPD2, AMZ2, ANAPC1, ANAPC10, ANAPC4, ANK2, ANK3, ANKFY1, ANKRD11, ANXA2, ANXA5, AP1B1, AP2A1, AP2A2, AP2B1, AP2M1, AP2S1, AP3B1, AP3D1, AP3S1, APEX1, API5, APRT, APTX, ARCN1, ARF4, ARF6, ARGLU1, ARHGAP17, ARHGAP21, ARHGAP35, ARHGDIA, ARHGEF1, ARHGEF7, ARID1A, ARID2, ARID5B, ARMC5, ARPC1A, ARPC1B, ARPC2, ARPC3, ARPC4, ARPC5, ARRB2, ARSB, ASB6, ASCC3, ASH1L, ASH2L, ASNS, ASS1, ATAD2, ATG4B, ATIC, ATP13A1, ATP1A1, ATP5F1A, ATP5F1B, ATP5F1C, ATP6V0D1, ATP6V1B2, ATXN2, ATXN2L, AURKB, BABAM2, BAG3, BANF1, BAZ1A, BAZ1B, BAZ2A, BCAP31, BCAS2, BCAS3, BCKDHA, BCKDK, BCL11A, BCLAF1, BCOR, BCS1L, BDH2, BIRC6, BKGD, BLMH, BLVRA, BLVRB, BMI1, BMS1, BOLA2, BOP1, BPTF, BRCA1, BRCC3, BRD1, BRD4, BRIX1, BRMS1L, BRPF1, BUB3, BUD13, C11orf98, C1QBP, C1orf35, C3, C5orf24, C8orf82, CA2, CAD, CAMK2D, CAMK2G, CAND1, CANX, CAP1, CAPZA1, CAPZA2, CAPZB, CARM1, CARS2, CASK, CASP8AP2, CASZ1, CAT, CBLL1, CBR1, CBX3, CBX5, CCAR1, CCAR2, CCDC124, CCDC50, CCDC92, CCNL1, CCT2, CCT3, CCT4, CCT5, CCT6A, CCT7, CCT8, CDC14C, CDC20, CDC27, CDC42, CDC42EP1, CDC5L, CDC73, CDH11, CDK1, CDK12, CDK13, CDK4, CDKN2A, CDX2, CEBPZ, CECR2, CELF1, CENPC, CENPL, CENPV, CEP135, CEP170, CEP250, CEP350, CEP63, CFAP20, CFAP46, CFL1, CFL2, CGGBP1, CHAF1B, CHAMP1, CHD1, CHD1L, CHD2, CHD3, CHD4, CHD7, CHD8, CHD9, CHERP, CHID1, CHORDC1, CHTOP, CIAO1, CIAO3, CIRBP, CIT, CIZ1, CKAP4, CKAP5, CKB, CKMT1A, CLIC1, CLK2, CLK3, CLK4, CLN6, CLNS1A, CLTC, CMAS, CMTR1, CNBP, CNDP2, CNGA3, CNOT1, CNOT3, CNOT8, CNP, COBL, COIL, COL18A1, COLGALT1, COPA, COPB1, COPB2, COPE, COPZ1, COQ8A, CORO1A, CORO1B, CORO1C, CORO7, COTL1, COX4I1, COX5B, COXFA4, CPD, CPNE1, CPNE3, CPOX, CPPED1, CPSF1, CPSF2, CPSF3, CPSF4, CPSF6, CPSF7, CPVL, CREBBP, CRKL, CRNKL1, CROCC2, CROT, CRTC1, CRYZL1, CS, CSDE1, CSE1L, CSK, CSNK2A1, CSNK2B, CSRP1, CSRP2, CSTF1, CSTF3, CTBP1, CTBP2, CTCF, CTDNEP1, CTH, CTNNB1, CTNND1, CTPS1, CTR9, CTSC, CTSD, CTSZ, CTTN, CUL3, CWC22, CYB5R3, CYC1, CYFIP2, CYRIB, DARS1, DARS2, DAZAP1, DBN1, DBNL, DBR1, DBT, DCAF13, DCAF7, DCPS, DCTN1, DDB1, DDB2, DDI2, DDOST, DDX1, DDX10, DDX17, DDX18, DDX21, DDX23, DDX24, DDX27, DDX31, DDX39A, DDX39B, DDX3X, DDX42, DDX46, DDX47, DDX5, DDX50, DDX52, DDX54, DDX56, DDX6, DECR1, DECR2, DEK, DERL1, DHCR7, DHFR, DHRS7B, DHX15, DHX16, DHX30, DHX33, DHX34, DHX36, DHX38, DHX40, DHX8, DHX9, DIMT1, DIS3, DKC1, DLD, DLG5, DLST, DNAJA1, DNAJA3, DNAJB1, DNAJB11, DNAJB12, DNAJB6, DNAJC10, DNAJC11, DNAJC9, DNM2, DNMT1, DNMT3A, DNPEP, DOCK7, DPF2, DPH2, DPM1, DPP9, DPYSL5, DRG1, DRG2, DSTN, DTD1, DTYMK, DUSP11, DVL3, DYNC1H1, DYNC1I2, DYNLRB1, DYNLT1, E4F1, EBNA1BP2, ECPAS, EDF1, EEA1, EEF1A2, EEF1D, EEF1G, EEF2, EFTUD2, EGLN1, EHMT1, EHMT2, EIF2AK2, EIF2S1, EIF2S3, EIF3B, EIF3F, EIF3H, EIF3I, EIF4A1, EIF4A3, EIF4G1, EIF4H, EIF5A, EIF5B, EIF6, EIPR1, ELAC2, ELAVL1, ELOA, ELOB, ELP1, EMC1, EMC8, EMD, EMG1, EML4, EMX1, EMX2, ENO1, EP400, EPB41L2, EPC1, EPC2, EPM2AIP1, EPPK1, EPS8, ERAL1, ERBIN, ERCC3, ERCC4, ERCC8, ERGIC2, ERLIN2, ERP44, ESCO2, ESD, ESYT1, ETF1, ETFA, ETV6, EXD2, EXOC3L4, EXOSC1, EXOSC10, EXOSC2, EXOSC4, EXOSC7, EXOSC8, EZH2, EZR, FADS1, FAH, FAHD1, FAM120A, FAM120B, FAM120C, FAM91A1, FARP1, FARS2, FARSA, FARSB, FASN, FAU, FBL, FBRS, FBXO11, FBXO22, FCHSD1, FDXR, FECH, FEN1, FHL1, FHL2, FHL3, FIP1L1, FIZ1, FKBP4, FLII, FLNA, FLNB, FLYWCH1, FN3KRP, FOXP1, FRA10AC1, FRG1, FSCN1, FSIP2, FTO, FTSJ3, FUBP1, FUS, FXN, FYTTD1, GAL, GALK1, GALM, GALNT5, GANAB, GAPDH, GAR1, GART, GATA2, GATD1, GATD3, GBE1, GCN1, GDI1, GDI2, GDPGP1, GEMIN5, GFPT1, GGCT, GIPC1, GIT1, GLDC, GLI2, GLI3, GLIS2, GLO1, GLRX3, GLUD1, GLUL, GLYR1, GMPS, GNA11, GNA13, GNAI1, GNAI2, GNAI3, GNAS, GNAZ, GNB1, GNB2, GNL3, GOT1, GOT2, GPATCH8, GPHN, GPI, GPS2, GRB10, GRK2, GRSF1, GRWD1, GSK3A, GSR, GSTP1, GTF2H3, GTF2I, GTF3C1, GTF3C2, GTF3C3, GTF3C4, GTF3C5, GTPBP4, GZF1, H1-0, H1-10, H1-2, H1-3, H1-4, H2AC21, H2AX, H2BC12L, H4C1, HACD3, HADHA, HADHB, HAGH, HAT1, HCFC1, HDAC1, HDAC2, HDAC6, HDHD5, HEATR1, HELZ, HEY1, HIC2, HINT1, HINT2, HINT3, HK1, HK2, HMBS, HMCES, HMGA1, HMGB3, HMGN1, HMGN2, HNRNPA0, HNRNPA1, HNRNPA2B1, HNRNPA3, HNRNPAB, HNRNPC, HNRNPD, HNRNPDL, HNRNPF, HNRNPH1, HNRNPH2, HNRNPH3, HNRNPK, HNRNPL, HNRNPLL, HNRNPM, HNRNPR, HNRNPU, HNRNPUL1, HNRNPUL2, HOMER1, HOXA5, HOXC13, HOXC4, HP1BP3, HPF1, HSD17B10, HSD17B12, HSD17B4, HSP90AA1, HSP90AB1, HSP90B1, HSPA1B, HSPA4, HSPA8, HSPA9, HSPB1, HSPD1, HSPE1, HSPG2, HSPH1, HUWE1, IARS1, IBA57, IDE, IDH3B, IDH3G, IFIT5, IFT25, IGF2BP1, IGF2BP2, IK, ILF2, ILF3, ILK, ILKAP, IMMT, IMP3, IMP4, IMPA1, IMPDH2, ING3, INO80, INPP1, INPP4A, INPP5A, INTS11, INTS15, INTS8, IPO7, IQGAP1, IQGAP3, IRF6, ISG20L2, ISL2, ISOC1, ISYNA1, ITIH4, ITPR2, JADE3, JMJD1C, JPT2, KANSL1, KARS1, KAT7, KCMF1, KCNC4, KCTD12, KDM1A, KDM1B, KDM2A, KDM3B, KDM5A, KDM6A, KHDRBS1, KIF18B, KIF20A, KIF22, KIF2A, KIF4A, KIF5B, KIFAP3, KLF12, KLF13, KLF16, KLF3, KLF4, KLHL35, KMT2A, KMT2B, KMT2D, KMT5C, KPNB1, KRAS, KRR1, KTN1, L2HGDH, L3HYPDH, L3MBTL3, LANCL1, LARS1, LAS1L, LASP1, LBR, LDHA, LDHB, LEF1, LEMD3, LENG8, LEO1, LGMN, LIG3, LIMA1, LIMD2, LIMS1, LIPT2, LLGL1, LMAN1, LMAN2, LMF2, LMNA, LMNB1, LMNB2, LRBA, LRCH2, LRP1, LRPAP1, LRPPRC, LRRC40, LRRC47, LRRC57, LRRC63, LRWD1, LSG1, LSM12, LSM2, LSM3, LSM8, LUC7L, LUC7L2, LUC7L3, LYAR, LYPLA1, MACF1, MACROH2A1, MACROH2A2, MAD2L1, MAGOH, MAGT1, MAK16, MALT1, MAP1B, MAP1S, MAP2K1, MAP4K4, MAP4K5, MAP7, MAT2A, MAT2B, MATR3, MAX, MAZ, MBD3, MBTD1, MCAT, MCCC2, MCM2, MCM3, MCM4, MCM5, MCM6, MCM7, MCTS1, MDC1, MDH1, MDH2, MDN1, MEAK7, MECOM, MECP2, MED1, MED18, MED20, MED23, MEMO1, METAP1, METTL14, METTL17, METTL2B, METTL3, MGST3, MIF, MIOS, MKI67, MKRN2, MLEC, MMUT, MNX1, MOGS, MORC2, MOV10, MPDU1, MPG, MPP2, MPPED2, MRE11, MRGBP, MRI1, MRPL10, MRPL16, MRPL19, MRPL2, MRPL21, MRPL22, MRPL23, MRPL24, MRPL27, MRPL3, MRPL37, MRPL39, MRPL4, MRPL45, MRPL49, MRPL57, MRPS11, MRPS14, MRPS22, MRPS30, MRPS34, MRPS5, MRPS7, MSH2, MSH3, MSH6, MSI1, MSI2, MSN, MT-CO2, MT-ND5, MTA1, MTA2, MTA3, MTAP, MTCH2, MTCL1, MTF2, MTG1, MTHFD1, MTHFS, MTMR3, MTREX, MUC16, MYBBP1A, MYDGF, MYG1, MYH10, MYH9, MYL6, MYO18A, MYO1B, MYO1C, MYO1D, MYO1E, MYO5A, MYO6, MYO9B, NAA10, NAA40, NAA50, NACA, NADK2, NAMPT, NANS, NARS1, NARS2, NAT10, NBN, NCAPD3, NCAPG, NCAPG2, NCAPH, NCBP2, NCKAP1, NCOA5, NCOR1, NCOR2, NDC1, NDUFA10, NDUFA11, NDUFA12, NDUFA13, NDUFA6, NDUFA8, NDUFA9, NDUFAF3, NDUFB4, NDUFS1, NDUFS3, NDUFS6, NDUFS7, NDUFV1, NDUFV2, NEBL, NEDD8, NF1, NF2, NFATC1, NFIC, NFIX, NFXL1, NFYA, NGDN, NHERF2, NHSL2, NIF3L1, NIFK, NIPBL, NIPSNAP1, NIPSNAP2, NKRF, NKTR, NLE1, NLRX1, NME4, NMT1, NNT, NOB1, NOC2L, NOC3L, NOL10, NOL11, NOL6, NOLC1, NONO, NOP10, NOP16, NOP2, NOP56, NOP58, NPEPPS, NPLOC4, NPM1, NRAS, NRIP3, NSA2, NSD2, NSD3, NSDHL, NSMCE2, NSMCE4A, NSRP1, NSUN2, NSUN5, NT5C2, NTHL1, NTPCR, NTRK1, NUCLEOLIN, NUDC, NUDT1, NUDT16, NUDT16L1, NUDT19, NUDT21, NUMA1, NUP107, NUP133, NUP155, NUP160, NUP188, NUP205, NUP210, NUP214, NUP37, NUP43, NUP93, NUP98, NUTF2, NXF1, OGDH, OGT, OLA1, OR13H1, ORC5, OSBP, OSBPL8, OSBPL9, OTUB1, OXA1L, P4HB, PA2G4, PAAF1, PABPN1, PAF1, PAFAH1B1, PAFAH1B2, PAFAH1B3, PAICS, PAK1IP1, PALB2, PALD1, PAPSS2, PARD3, PARD6G, PARK7, PARN, PARP1, PATL1, PATZ1, PAXIP1, PBRM1, PBX1, PC, PCBP1, PCBP2, PCF11, PCGF1, PCID2, PCMT1, PCNA, PCNT, PCYOX1, PDCD11, PDCD2, PDE12, PDE8A, PDHA1, PDIA6, PDK3, PDLIM1, PDLIM5, PDLIM7, PDS5B, PDXK, PDXP, PDZD11, PEBP1, PELO, PELP1, PEPD, PES1, PFAS, PFN1, PFN2, PGAM5, PGD, PGK1, PGLS, PHB1, PHB2, PHC3, PHF2, PHF21A, PHF3, PHF6, PHGDH, PHIP, PHRF1, PI4KB, PIAS1, PIAS4, PIGK, PIK3R4, PIP4K2C, PIR, PITHD1, PKM, PKN1, PKP2, PLCB3, PLCD3, PLCG1, PLD3, PLEC, PLEKHA5, PLEKHA7, PLOD1, PLOD3, PLRG1, PLS3, PMPCA, PMPCB, PMS2, PNKP, PNO1, PNP, PNPO, POFUT1, POGZ, POLA1, POLD1, POLD2, POLDIP2, POLDIP3, POLR1A, POLR1B, POLR1C, POLR1E, POLR1F, POLR2A, POLR2B, POLR2C, POLR2E, POLR2G, POLR2H, POLR2I, POMT2, POP1, POTEE, PPA1, PPAN, PPAT, PPFIA1, PPHLN1, PPIA, PPIB, PPID, PPIF, PPIG, PPIH, PPIL1, PPIL3, PPIL4, PPIP5K2, PPM1A, PPME1, PPOX, PPP1CA, PPP1CB, PPP1CC, PPP1R10, PPP1R26, PPP1R8, PPP2R2A, PPP3CC, PPWD1, PRDM10, PRDM15, PRDM16, PRDM2, PRDX1, PRDX2, PRDX3, PRDX4, PRDX6, PREP, PRIM1, PRIM2, PRKAA1, PRKACA, PRKAG1, PRKAR2A, PRKCI, PRKDC, PRMT1, PRMT3, PRMT5, PRP4K, PRPF19, PRPF31, PRPF38A, PRPF38B, PRPF4, PRPF40A, PRPF6, PRPF8, PRPSAP1, PRPSAP2, PRR12, PRR16, PSAT1, PSMA1, PSMA2, PSMA3, PSMA5, PSMA6, PSMA7, PSMB1, PSMB2, PSMB3, PSMB4, PSMB5, PSMB6, PSMB7, PSMC2, PSMC4, PSMC6, PSMD1, PSMD10, PSMD12, PSMD14, PSMD2, PSMD3, PSMD6, PSMF1, PSPC1, PSPH, PTBP1, PTDSS1, PTGES3, PTGR3, PTPMT1, PTPN11, PTPN13, PTRH2, PUF60, PUS1, PWP2, PYGL, QSER1, QTRT1, QTRT2, RAB10, RAB13, RAB14, RAB1A, RAB1B, RAB21, RAB2A, RAB32, RAB35, RAB5A, RAB5B, RAB5C, RAB6A, RAB7A, RAB8A, RAB8B, RAB9A, RABEPK, RABL3, RAC1, RAC3, RACK1, RAD21, RAD50, RADX, RAE1, RAI1, RAI14, RALA, RALB, RALGAPA1, RALY, RAN, RANBP2, RANBP9, RAP1A, RAP2B, RAPGEF2, RAPGEF6, RAVER1, RAVER2, RBBP4, RBBP6, RBBP7, RBM10, RBM12B, RBM14, RBM15, RBM15B, RBM17, RBM19, RBM22, RBM25, RBM27, RBM28, RBM3, RBM33, RBM39, RBM4, RBM4B, RBM6, RBM7, RBMX, RBMX2, RBMXL1, RBPJ, RCC1, RCC1L, RCC2, RCL1, RCN1, RCN2, RDH13, RECQL, REPIN1, REXO4, RFC3, RFC5, RHOA, RHOG, RHOT2, RIF1, RING1, RIOX2, RLF, RLIG1, RNF112, RNF2, RNF20, RNF40, RNF44, RNH1, RNPEP, RNPS1, RP2, RPA1, RPA2, RPA3, RPF1, RPF2, RPL10, RPL10A, RPL11, RPL12, RPL13, RPL13A, RPL14, RPL15, RPL17, RPL18, RPL18A, RPL19, RPL21, RPL22, RPL23, RPL23A, RPL24, RPL26, RPL27, RPL27A, RPL28, RPL29, RPL3, RPL30, RPL31, RPL32, RPL34, RPL35, RPL35A, RPL36, RPL37, RPL38, RPL4, RPL5, RPL6, RPL7, RPL7A, RPL7L1, RPL8, RPL9, RPLP0, RPLP2, RPN1, RPN2, RPP30, RPP40, RPRD1A, RPRD1B, RPRD2, RPS10, RPS11, RPS13, RPS14, RPS15, RPS15A, RPS16, RPS17, RPS18, RPS19, RPS2, RPS20, RPS21, RPS23, RPS24, RPS25, RPS26, RPS27, RPS27L, RPS3, RPS3A, RPS4X, RPS5, RPS6, RPS7, RPS8, RPS9, RPSA, RPUSD4, RRAS, RRAS2, RREB1, RRM1, RRM2, RRP12, RRP1B, RRP7A, RRP9, RRS1, RSBN1, RSF1, RSL1D1, RSL24D1, RSRC2, RTCA, RTCB, RTF2, RUVBL1, RUVBL2, RXYLT1, SAE1, SAFB, SAFB2, SALL2, SAMM50, SAP130, SAP18, SARNP, SART1, SATB2, SCAF4, SCAF8, SCLY, SCRIB, SCRN1, SCYL2, SDF2, SDF2L1, SDHA, SEC13, SEC16A, SEC22B, SEC24B, SEC24C, SEC31A, SEH1L, SENP1, SEPTIN10, SEPTIN11, SEPTIN6, SEPTIN7, SEPTIN8, SEPTIN9, SERBP1, SERPINB6, SERPINH1, SETD1A, SETD1B, SF1, SF3A1, SF3A2, SF3A3, SF3B1, SF3B2, SF3B3, SF3B4, SF3B6, SFPQ, SFSWAP, SFXN1, SGF29, SGTA, SH3PXD2B, SHMT1, SHMT2, SHPRH, SIK1, SIN3A, SIPA1, SIPA1L3, SKIC2, SKIC8, SLC22A9, SLC25A1, SLC25A10, SLC25A11, SLC25A13, SLC25A19, SLC25A3, SLC25A5, SLC25A6, SLFN11, SLTM, SLX4, SMAD1, SMAD3, SMAD4, SMARCA1, SMARCA2, SMARCA4, SMARCA5, SMARCB1, SMARCC1, SMARCC2, SMARCE1, SMC1A, SMC2, SMC3, SMC4, SMC6, SMCHD1, SMPD4, SMS, SMU1, SND1, SNIP1, SNRNP200, SNRNP40, SNRNP70, SNRPA, SNRPA1, SNRPB2, SNRPD1, SNRPD2, SNRPD3, SNRPE, SNRPF, SNUPN, SNX27, SOD1, SON, SORD, SP1, SP3, SP4, SPANXN5, SPATS2, SPCS3, SPEN, SPIN1, SPTA1, SPTAN1, SPTBN1, SPTBN2, SPTY2D1, SRBD1, SRC, SRCAP, SRM, SRP14, SRRM2, SRRT, SRSF1, SRSF10, SRSF11, SRSF12, SRSF2, SRSF3, SRSF5, SRSF6, SRSF7, SRSF9, SS18, SSB, SSBP1, SSH2, SSR3, SSRP1, STAMBP, STAMBPL1, STIM1, STIM2, STOM, STOML2, STRAP, STRBP, STRN, STRN4, STT3B, STUB1, SUB1, SUCLG1, SUFU, SUGP2, SUMO1, SUMO2, SUN1, SUPT16H, SUPT5H, SUPT6H, SURF6, SUZ12, SVIL, SYNCRIP, SYNE1, SYNE2, SZT2, TAF15, TAF4, TAF5, TAGLN2, TALDO1, TAOK1, TAOK3, TARDBP, TARS1, TASOR, TBCB, TBCC, TBL3, TBP, TCF20, TCOF1, TCP1, TEAD1, TEAD4, TENT2, TES, TEX10, TFAM, TFAP2A, TFAP2C, TFAP4, TFCP2, THOC2, THOC3, THOC5, THOC6, THOP1, THRAP3, TIA1, TIAL1, TIMM13, TIMM44, TIMM50, TIPRL, TJP1, TJP2, TKT, TLE1, TLE3, TLK1, TLK2, TLN1, TLX1, TMCO1, TMED10, TMEM201, TMEM33, TMLHE, TMPO, TNKS2, TNRC18, TNS3, TOLLIP, TOMM22, TOMM40, TOP1, TOP2A, TOP2B, TP53, TP53BP1, TPI1, TPP1, TPR, TRA2A, TRA2B, TRAF2, TRAF6, TRAF7, TRAP1, TRIM26, TRIM28, TRIO, TRIP12, TRIP6, TRIR, TRMT1L, TRMT61A, TRPS1, TRPT1, TRRAP, TSEN34, TSFM, TSLIG3A, TSR1, TTC38, TTF1, TTF2, TTLL12, TTN, TUBA1A, TUBA1B, TUBB, TUBB2A, TUBB2B, TUBB4A, TUBB4B, TUBB6, TUBGCP6, TUFM, TUT4, TWF1, TWF2, TXNDC12, TXNL1, TXNRD2, TYMS, U2AF1, U2AF2, U2SURP, UBA1, UBAP2, UBAP2L, UBE2D3, UBE2I, UBE2M, UBE2S, UBLCP1, UBN1, UBR4, UBTF, UCHL1, UCHL3, UCHL5, UFD1, UGP2, UHRF1, UHRF2, UMPS, UNC80, UNG, UNK, UPF1, UQCRC1, UQCRC2, UQCRFS1, UQCRH, UQCRQ, URB1, USO1, USP10, USP14, USP22, USP36, USP39, USP42, USP48, USP5, USP6NL, USP7, USP9X, UTP11, UTP15, UTP18, UTP20, UTP25, UTP4, UTP6, UTRN, VARS1, VCP, VDAC1, VDAC2, VDAC3, VEZF1, VIM, VIRMA, VPS13D, VPS26A, VPS26B, VPS29, WAC, WAPL, WARS1, WDFY1, WDR1, WDR12, WDR13, WDR18, WDR24, WDR3, WDR33, WDR36, WDR43, WDR46, WDR5, WDR73, WDR74, WDR75, WDR76, WDR77, WDR82, WDR89, WDTC1, WIZ, XPNPEP3, XRCC1, XRCC3, XRCC5, XRCC6, XRN1, XRN2, YARS2, YBX1, YEATS4, YES1, YKT6, YLPM1, YME1L1, YTHDC1, YWHAE, YWHAG, YWHAZ, YY1, ZBTB11, ZBTB12, ZBTB14, ZBTB17, ZBTB24, ZBTB33, ZBTB35, ZBTB40, ZBTB43, ZC3H13, ZC3H4, ZC3HAV1, ZDHHC13, ZEB1, ZEB2, ZFAND1, ZFHX3, ZFHX4, ZFP1, ZFP62, ZFP64, ZFP91, ZFR, ZFTA, ZHX3, ZIC5, ZKSCAN1, ZKSCAN8, ZMIZ1, ZMYM3, ZNF100, ZNF106, ZNF112, ZNF121, ZNF134, ZNF143, ZNF146, ZNF148, ZNF16, ZNF160, ZNF174, ZNF184, ZNF200, ZNF205, ZNF207, ZNF217, ZNF219, ZNF24, ZNF273, ZNF274, ZNF280C, ZNF292, ZNF3, ZNF316, ZNF317, ZNF318, ZNF32, ZNF324, ZNF326, ZNF335, ZNF346, ZNF358, ZNF362, ZNF384, ZNF408, ZNF420, ZNF432, ZNF444, ZNF445, ZNF446, ZNF451, ZNF462, ZNF48, ZNF512, ZNF516, ZNF518B, ZNF524, ZNF536, ZNF543, ZNF566, ZNF568, ZNF573, ZNF574, ZNF579, ZNF580, ZNF581, ZNF587, ZNF592, ZNF598, ZNF605, ZNF608, ZNF609, ZNF616, ZNF623, ZNF629, ZNF638, ZNF644, ZNF646, ZNF649, ZNF660, ZNF664, ZNF667, ZNF668, ZNF687, ZNF688, ZNF691, ZNF711, ZNF732, ZNF740, ZNF746, ZNF76, ZNF768, ZNF771, ZNF773, ZNF777, ZNF784, ZNF787, ZNF8, ZNF800, ZNF84, ZSCAN25, ZSCAN26, ZSCAN29, ZSWIM8
Column: 41467_2023_39374_MOESM17_ESM.xlsx-Proteins-Gene_Symbol
Caption: HCT116 cells and purified TOP1 protein complexes for LC-MS/MS (Fig. 6b and Supplementary Data S**5**)  Supplementary Dataset 5

Paper: PMC10290057
